Paper: PMC11200870
Source: Rummagene, which extracts columns of genes from supplementary tables. Genes are given as human symbols even where the study used another organism, and not in the table's order.

Column: 13019_2024_Article_2927.nxml-Table_3-Unnamed_0
Genes (7): EGFR, TP53, PIK3CA, NF1, CTNNB1, KRAS, ALK
